Paper: PMC4147215
Source: Rummagene, which extracts columns of genes from supplementary tables. Genes are given as human symbols even where the study used another organism, and not in the table's order.

Column: main.nxml--Unnamed_0
Caption: between different respondents was also made. Means for each factor scale are shown in **Table 5**  Results for the 10 factors examined for the two oil companies involved in the studyMSPSREITRCOWIMAMBSCSPar
Genes (6): AQP1 ERMAP MB SERPINB1 TFF2 WHRN
